Gene lists read by software from the paper's tables and supplementary files (Rummagene). Names were converted to human gene symbols, whatever the organism studied; row order is not kept.

Genes (2330): AARS1, AARS2, AASS, ABAT, ABCA10, ABCA13, ABCA3, ABCA5, ABCA6, ABCC10, ABCC5, ABCC6, ABCF3, ABHD10, ABHD15, ABHD18, ABHD6, ABI3BP, ABTB1, ACACB, ACAD10, ACADSB, ACBD4, ACKR3, ACOT11, ACOX3, ACP6, ACSF3, ACTR3C, ACVR1, ACYP1, ADAM11, ADAM22, ADAM32, ADAMTS1, ADAMTS6, ADAMTSL4, ADAT2, ADCK1, ADCY6, ADCY9, ADGRG6, ADHFE1, AFDN, AFG2A, AFMID, AGFG2, AGGF1, AGO1, AGO3, AGPAT5, AGTRAP, AHI1, AIF1L, AIFM2, AIFM3, AIRIM, AK9, AKAP10, AKAP11, AKAP19, AKAP3, AKAP6, AKAP9, AKR1C1, AKR1E2, AKT3, ALDH1B1, ALDH3A2, ALDH5A1, ALG10B, ALG13, ALG6, ALKBH6, ALMS1, ALPK1, ALS2, ALS2CL, AMACR, AMIGO1, AMOTL1, AMPD2, AMPD3, AMY2B, ANAPC4, ANGEL2, ANKAR, ANKEF1, ANKFY1, ANKH, ANKHD1-EIF4EBP3, ANKIB1, ANKMY1, ANKRD13D, ANKRD17, ANKRD23, ANKRD26, ANKRD36, ANKRD44, ANKRD50, ANKS1A, ANKS3, ANKS6, ANKZF1, ANO5, ANO6, ANOS1, ANXA4, ANXA5, AOX1, AP1AR, APAF1, APOL4, APPBP2, APPL2, AQR, AR, ARAP1, ARFGEF1, ARFIP1, ARHGAP11B, ARHGAP22, ARHGAP31, ARHGAP32, ARHGAP42, ARHGEF10, ARHGEF11, ARHGEF12, ARID1B, ARL10, ARL11, ARL13B, ARL15, ARMC7, ARMCX1, ARMCX2, ARMCX3, ARMCX4, ARMH3, ARMH4, ARNT, ARNT2, ARPIN, ARRDC5, ARSD, ARSL, ASCC3, ASF1A, ASH1L, ASIC3, ASPH, ASPRV1, ASTN2, ASXL2, ATAD1, ATF2, ATF7, ATF7IP, ATG16L2, ATG2A, ATG2B, ATG4C, ATG9B, ATL1, ATL3, ATM, ATOSA, ATP10D, ATP2B4, ATP6V0A2, ATP6V1C1, ATP7A, ATP7B, ATP8A1, ATP9A, ATR, ATRN, ATRX, ATXN2, ATXN3, ATXN7L1, AUH, AVL9, B3GALNT1, B3GNT9, B4GALT6, BACE2, BACH2, BAZ2B, BBS10, BBS12, BBS2, BBS7, BBS9, BCAS4, BCL11A, BCL9L, BCLAF3, BEND7, BEX1, BEX5, BICC1, BICD1, BICRAL, BIRC6, BKGD, BLOC1S5, BLTP1, BMERB1, BMP1, BMP2K, BMPR1B, BOD1, BPTF, BRAT1, BRD8, BRF1, BROX, BRWD1, BRWD3, BSN, BST1, BTBD7, BTN3A1, BTN3A2, BTN3A3, BTRC, C10orf143, C11orf21, C12orf60, C16orf96, C17orf75, C18orf54, C19orf12, C19orf18, C19orf44, C1QTNF3, C1QTNF6, C1orf115, C1orf21, C1orf56, C20orf203, C21orf58, C2CD2, C2CD3, C2CD5, C2orf15, C3orf18, C3orf80, C5, C5orf34, C5orf63, C6orf163, C6orf89, C8orf88, C9orf43, CA13, CA3, CACHD1, CACNA1D, CACNA1F, CACNB3, CAMK2G, CAMTA2, CAND2, CAPN2, CAPN3, CAPN7, CAPRIN2, CAPS, CAPS2, CARD8, CARF, CASD1, CASKIN2, CASP8AP2, CATSPER2, CBFA2T2, CBLB, CBR3, CBR4, CBX7, CC2D1A, CCDC102B, CCDC122, CCDC127, CCDC14, CCDC146, CCDC149, CCDC15, CCDC152, CCDC154, CCDC169, CCDC171, CCDC175, CCDC180, CCDC191, CCDC30, CCDC51, CCDC66, CCDC7, CCDC78, CCDC8, CCDC81, CCDC87, CCDC93, CCDC9B, CCNT2, CCPG1, CCSER2, CCT6B, CD164, CD226, CD300LF, CD46, CD99L2, CDADC1, CDAN1, CDC14B, CDC42BPA, CDC42BPB, CDH1, CDH2, CDH26, CDH4, CDH9, CDIN1, CDK13, CDK14, CDK19, CDK20, CDKL1, CDKL5, CDRT4, CEACAM19, CEP120, CEP126, CEP131, CEP15, CEP162, CEP164, CEP192, CEP250, CEP290, CEP57L1, CEP68, CEP83, CEPT1, CERK, CES3, CES4A, CETN3, CFAP263, CFAP418, CFAP44, CFAP69, CFAP97, CHCHD4, CHD6, CHD9, CHIC1, CHM, CHMP4C, CHRM3, CHRNA5, CHURC1, CIAO3, CIBAR1, CIITA, CILK1, CKAP2, CLASP2, CLCC1, CLCN4, CLDN10, CLDN15, CLEC14A, CLEC16A, CLEC20A, CLEC2D, CLEC3B, CLEC4G, CLGN, CLIC2, CLK1, CLK2, CLK4, CLMN, CLOCK, CLTCL1, CLU, CMTR2, CNKSR1, CNKSR2, CNNM1, CNNM2, CNNM3, CNOT1, CNOT6, CNTLN, CNTNAP1, CNTRL, COA1, COA7, COG6, COG7, COL24A1, COLQ, COMMD10, COQ10A, COQ5, COX15, COXFA4L2, CPED1, CPLANE1, CPNE3, CPNE8, CPSF2, CPT1A, CRAMP1, CREB1, CREB3L4, CREBL2, CREBZF, CRHBP, CRLF3, CRLS1, CROCC, CROT, CTBP2, CTC1, CTDSPL, CTIF, CTNS, CTSF, CTTNBP2NL, CUBN, CUL1, CUL4B, CWF19L2, CYB5R5, CYBC1, CYBRD1, CYFIP1, CYP4F2, CYP4V2, CYYR1, DAB2, DAPK1, DBP, DBT, DCAF12, DCAF17, DCAF8, DCBLD2, DCLK2, DCP1B, DCP2, DCUN1D4, DDX17, DDX23, DDX59, DDX60, DECR1, DEGS2, DENND2D, DENND4C, DEPDC4, DET1, DFFB, DGCR2, DGCR6, DGKZ, DGLUCY, DHX33, DHX34, DHX36, DHX57, DIDO1, DIP2A, DIRAS1, DISC1, DISP1, DLG1, DLG2, DNAAF9, DNAH10, DNAH2, DNAJA3, DNAJB6, DNAJC13, DNAJC16, DNAJC24, DNAJC28, DNAJC6, DNASE1, DNASE1L3, DNASE2, DNHD1, DNM3, DOCK1, DOCK10, DOCK3, DOCK5, DOCK7, DOCK8, DOK3, DOP1A, DPEP3, DPH1, DPPA4, DPY19L2, DPY19L4, DPY30, DPYD, DRC4, DSG2, DST, DTWD1, DUSP22, DYNC1I1, DYNC2LI1, DYNLT5, DYTN, DZIP1L, DZIP3, EARS2, EBAG9, ECHDC2, EDA2R, EDARADD, EDC3, EDEM3, EEA1, EEF1AKMT3, EEF2K, EEIG1, EFCAB13, EFCAB14, EFCAB6, EFCAB7, EFL1, EGF, EGLN3, EHBP1, EHHADH, EHMT1, EIF4A1, EIF4A2, EIF4G3, ELAPOR2, ELK4, ELMOD2, ELMOD3, ELP2, ELP3, ELP4, EMC2, EME2, EML2, EML5, EML6, EMSY, ENAH, ENDOD1, ENGASE, ENO2, ENOSF1, ENOX2, ENPEP, EPB41L3, EPG5, EPHB4, EPHX2, EPS8L2, ERBB2, ERCC4, ERCC6, ERCC6L2, EREG, ERG, ERI2, ERICH1, ERMAP, ERMARD, ERMP1, ESF1, ETNK1, ETV6, EVA1C, EVC, EVC2, EVI5, EVPL, EXD2, EXOC1, EXOC2, EXOC6B, EXPH5, EXTL2, EXTL3, EYA3, EZH1, F2RL1, FAAH, FAAP24, FAM110B, FAM111A, FAM114A2, FAM120A, FAM120B, FAM120C, FAM135A, FAM13A, FAM149B1, FAM161A, FAM171A2, FAM174B, FAM184A, FAM193B, FAM217B, FAM219A, FAM220A, FAM234B, FAM241A, FAM24B, FAM50B, FAM78B, FAM86B1, FAN1, FANCL, FANCM, FARP2, FASTKD1, FASTKD2, FASTKD3, FAXDC2, FBF1, FBH1, FBXL16, FBXL4, FBXO25, FBXO38, FBXO44, FBXW2, FBXW8, FCHO1, FCHO2, FCHSD2, FDXACB1, FERMT1, FEZ2, FGD1, FGD3, FGD4, FGFRL1, FIRRM, FITM2, FKBP15, FKTN, FLCN, FLI1, FLVCR1, FLYWCH1, FMNL2, FMO4, FMO5, FMR1, FN3K, FNDC3A, FOCAD, FOXP1, FPGT, FPGT-TNNI3K, FRA10AC1, FRMD4A, FRMD6, FRY, FRYL, FSCN2, FSIP2, FSTL3, FUT8, FYCO1, FZD1, FZD3, GAB1, GABBR1, GABPB2, GALK2, GALT, GANC, GAPT, GARNL3, GAS1, GASK1A, GATAD1, GATC, GATM, GBF1, GCC2, GCLM, GCNT1, GCNT2, GCSAM, GDAP2, GDPD3, GEMIN5, GEMIN6, GET1, GGA3, GGPS1, GID4, GIGYF2, GIN1, GK5, GKAP1, GLCE, GLE1, GLG1, GLI4, GLMN, GLS2, GNB1L, GNG7, GNPAT, GNS, GOLGA1, GOLGA4, GOLGA8R, GOLM1, GOLPH3L, GON4L, GOPC, GP1BA, GP6, GPAT3, GPATCH1, GPC5, GPD2, GPHN, GPLD1, GPR135, GPR137B, GPR157, GPR161, GPR173, GPR180, GPR52, GPR63, GPRASP1, GPRASP2, GPRASP3, GPSM2, GRB10, GRID2IP, GRIP1, GSAP, GSTO2, GTF2A1, GTF2E1, GTF2H1, GTF2IRD1, GTF2IRD2B, GTPBP10, GUCY1A1, GUCY1B1, H2AC25, H2BC26, HACD2, HACE1, HAUS3, HDHD2, HEATR5A, HEATR5B, HEATR6, HECTD2, HELQ, HELZ, HEMK1, HEMK2, HERC2, HERC3, HERC4, HEYL, HFM1, HGF, HGSNAT, HHAT, HIBCH, HINFP, HIVEP2, HLCS, HLTF, HMBOX1, HMGCL, HNMT, HOMEZ, HOOK2, HOXA10, HOXA3, HOXB3, HOXB4, HPS4, HRH4, HSDL1, HSPA1L, HSPA4L, HSPBAP1, HTR1F, HUS1, HYI, HYKK, IBTK, ICE2, IFFO1, IFNAR1, IFNAR2, IFT172, IFT27, IFT38, IFT43, IFT46, IFT54, IFT80, IGF1R, IGIP, IKBKB, IKZF4, IL10RB, IL11RA, IL12A, IL16, IL17RC, IL7, IMPA2, INPP4A, INPP5B, INPP5D, INPP5F, INSIG2, INSR, INTS13, INTS2, INTS3, INTS7, INTS8, INTU, INVS, IPO8, IPO9, IQANK1, IQGAP2, IQSEC2, IQSEC3, IRAG2, IRAK3, IRAK4, IRF2, ITGA2, ITGA6, ITPR1, ITPR3, ITSN1, IVD, JADE2, JAK2, JAKMIP2, JMJD7, JRK, JRKL, KANK1, KANK2, KANSL1L, KANTR, KAT14, KATNBL1, KCNA3, KCNAB3, KCNC4, KCNH3, KCNMB4, KCNN4, KCTD1, KCTD21, KDM3B, KDM4A, KDM4C, KDM5C, KDM6A, KDM7A, KHK, KIAA0040, KIAA0319L, KIAA0513, KIAA0586, KIAA0753, KIAA1328, KIAA1671, KICS2, KIDINS220, KIF13A, KIF1B, KIF21A, KIF27, KIF3A, KIF5A, KIF7, KIFBP, KIT, KIZ, KLF11, KLF8, KLHDC1, KLHDC8B, KLHL13, KLHL22, KLHL3, KLHL32, KLHL6, KMT2A, KMT2B, KMT5B, KRABD5, KRCC1, KRIT1, KRT18, L3HYPDH, L3MBTL1, L3MBTL4, LACTB2, LAIR1, LAMB2, LARP4, LARP4B, LATS1, LCA5, LCLAT1, LCMT2, LCORL, LDAH, LDHD, LDLRAP1, LDOC1, LEKR1, LGR4, LHFPL2, LHFPL6, LIAS, LIG4, LIMA1, LIMCH1, LIMD1, LIN7A, LIN9, LMAN2L, LMBRD2, LMO2, LMO7, LMTK1, LNPEP, LNPK, LONP2, LPCAT4, LRCH2, LRCH3, LRFN1, LRFN3, LRIF1, LRIG1, LRIG2, LRP1, LRP11, LRP5, LRRC14, LRRC20, LRRC23, LRRC27, LRRC36, LRRC45, LRRC49, LRRC70, LRRC8D, LRRCC1, LRRIQ3, LRRN1, LRRN2, LRSAM1, LSM11, LTBP3, LTBP4, LTN1, LURAP1, LYPD5, LYPLAL1, LYRM7, LYRM9, LYSMD1, LYST, LZTR1, LZTS2, MACC1, MACF1, MAGEF1, MAGEH1, MAGI3, MALRD1, MAMDC4, MAML3, MAMSTR, MANBA, MANEA, MAP3K10, MAP3K12, MAP3K21, MAP3K4, MAP3K5, MAP3K7CL, MAP7, MAP9, MAPK14, MAPRE3, MARCHF9, MARF1, MARK3, MARVELD1, MAST2, MAST3, MAST4, MAT2B, MAVS, MBD5, MBLAC2, MBOAT1, MBOAT2, MBP, MBTD1, MCEE, MCM3AP, MCMDC2, MCOLN1, MCOLN2, MDN1, MECP2, MED11, MED12, MED12L, MED14, MED31, MEF2C, MEGF8, MEI4, MEN1, MESP1, METAP1D, METTL13, METTL15, METTL24, METTL25B, METTL3, METTL4, METTL8, MFN1, MFSD1, MGA, MGST1, MIA2, MIA3, MICAL3, MID1, MIGA2, MIMS2, MINDY1, MINDY2, MINDY3, MINK1, MIPOL1, MISFA, MKKS, MKLN1, MKS1, MLH3, MLLT10, MLXIP, MLYCD, MMACHC, MMP2, MMRN1, MMUT, MOCS2, MON1B, MON2, MORC2, MORC4, MORN4, MOSMO, MOSPD2, MPDZ, MPHOSPH8, MPHOSPH9, MPP3, MPPE1, MPPED2, MPV17L, MRAS, MRE11, MRI1, MRNIP, MROH6, MRPL50, MRPL53, MRPS14, MRPS31, MRTFB, MSH3, MSI2, MSRB3, MTAP, MTARC1, MTHFR, MTHFSD, MTIF3, MTNAP1, MTR, MTRFR, MTX3, MUC20, MYB, MYCBP2, MYCBPAP, MYCT1, MYEF2, MYH3, MYLK, MYLK4, MYO18A, MYO1D, MYO1E, MYO5A, MYO5C, MYO9A, MYOM1, MYPOP, MYSM1, MYT1, N4BP2L1, N4BP2L2, NAA40, NAALAD2, NACC2, NAGK, NAP1L2, NAPB, NARS2, NAV1, NAV2, NBEA, NBEAL1, NBPF1, NBPF3, NBR1, NCBP2, NCKAP1L, NCOA2, NCOA5, NCOA6, NDN, NDUFAF6, NDUFV3, NEDD4, NEFH, NEGR1, NEK1, NEK5, NEK7, NEK9, NEMP1, NEU3, NEURL1B, NEURL4, NF1, NFE2, NFIA, NFIB, NFIC, NFIX, NFX1, NHLRC1, NHLRC2, NHLRC3, NIN, NIPAL2, NIPAL3, NIPBL, NKAPL, NKTR, NKX2-3, NLGN1, NLRP2, NME8, NMNAT1, NOC3L, NOD1, NOL3, NOL8, NOPCHAP1, NOTCH2, NPAT, NPHP3, NPR2, NR1D1, NR1D2, NR2C2, NR2C2AP, NR3C2, NR6A1, NSD1, NTPCR, NUBPL, NUDCD1, NUDCD3, NUDT10, NUDT11, NUDT12, NUDT16, NUDT6, NUDT7, NUMA1, NUP35, NUP43, NUP62CL, OBSCN, OCLN, OCRL, ODAD2, OFD1, OGT, OLFML2A, OMA1, OPRL1, OR2L13, OR2L2, OR2L3, OR2L5, ORC2, ORC5, OSBPL1A, OSBPL2, OSGEPL1, OSTM1, P3H2, P3H3, P4HTM, PAAF1, PAFAH2, PAIP2B, PAN2, PAN3, PANK1, PAPLN, PAPOLG, PAQR8, PARD3, PARD3B, PARP11, PARP4, PARS2, PATJ, PATL2, PBX1, PBX3, PCBD2, PCBP3, PCBP4, PCDH9, PCDHGA12, PCF11, PCID2, PCMTD1, PCMTD2, PCNT, PCNX1, PCNX2, PCNX4, PCYOX1, PCYT1A, PDCD6IP, PDE5A, PDE8A, PDGFC, PDGFD, PDK3, PDK4, PDP2, PDXDC1, PDZD2, PECR, PEG3, PEX11A, PFN4, PGAP4, PGBD2, PGGT1B, PGM3, PHAF1, PHC3, PHETA2, PHF20L1, PHF21A, PHIP, PHKA1, PHYKPL, PIAS4, PIBF1, PIGF, PIGM, PIGN, PIK3C2A, PIK3C3, PIK3CB, PIK3CD, PIK3R3, PIKFYVE, PIP4K2B, PIPOX, PIR, PITPNM2, PIWIL2, PKD2, PKIA, PKP2, PKP4, PLA2G12A, PLA2R1, PLCD1, PLCL2, PLEKHA1, PLEKHA6, PLEKHA7, PLEKHA8, PLEKHG4, PLEKHG4B, PLOD2, PLPP7, PLS1, PLS3, PLSCR4, PLXDC2, PLXNC1, PM20D2, PMS1, PNMA3, PNPLA7, POC5, PODXL, POFUT3, POGLUT1, POGZ, POLH, POLI, POLK, POLM, POLN, POLR1B, POLR3A, POLR3D, POLR3H, POMC, POP1, POT1, POU2F1, POU5F2, PPARA, PPCS, PPFIA1, PPFIA3, PPFIBP1, PPIP5K1, PPM1H, PPM1K, PPM1L, PPP1R12B, PPP1R21, PPP1R3E, PPP1R9A, PPP2R2B, PPP2R3A, PPP2R5A, PPP2R5C, PPP3CB, PPP4R3B, PPWD1, PRDM10, PRDM11, PRDM15, PRDM16, PRDM5, PRICKLE3, PRIMPOL, PRKACB, PRKAG2, PRKCZ, PRKD3, PRKG2, PRKN, PRODH, PROS1, PRPF3, PRPF38B, PRPF40B, PRR12, PRR14L, PRR15, PRR36, PRR4, PRR5L, PRRC2B, PRRG1, PRTG, PRUNE1, PRUNE2, PSD4, PSMG4, PSPH, PTAR1, PTCD2, PTCH1, PTGR1, PTGR2, PTPDC1, PTPN22, PTPN4, PTPRD, PTPRF, PTPRJ, PTPRN2, PTPRS, PUM2, PURA, PUS10, PUS7L, PVR, PWWP2A, PXDN, PXMP4, PYGO2, PYROXD2, QRICH2, QSER1, QTGAL, RAB10, RAB11FIP3, RAB11FIP5, RAB23, RAB38, RAB39B, RAB3GAP2, RAB40A, RAB40B, RAB9B, RABEP1, RABGAP1, RABL2A, RAD51B, RAD51D, RAD52, RAD54L2, RAD9B, RADX, RAG1, RALGAPA2, RALGAPB, RALGPS2, RAPSN, RASA1, RASAL2, RASSF9, RBL2, RBM12B, RBM28, RBM41, RBM5, RBM6, RC3H2, RCN1, RCOR3, RDH13, RECK, RECQL5, REEP3, REEP4, RELCH, REPS2, RETREG1, REV3L, REXO2, RFT1, RFX3, RFX7, RFXAP, RGMA, RGPD2, RGS14, RGS18, RGS3, RHBDD1, RHOT1, RIBC2, RIC3, RIC8B, RIMBP2, RIMBP3, RIMKLA, RIPOR2, RITA1, RMI1, RNASEL, RNF13, RNF14, RNF170, RNF185, RNF20, RNF208, RNF214, RNF215, RNF24, RNF32, RNF34, RNF8, RNFT2, ROBO1, ROBO4, ROCK2, RORA, RPAP2, RPEL1, RPF2, RPGRIP1L, RPP25, RPRD1A, RPS6KC1, RSAD1, RSBN1L, RSPH3, RTKN, RTL8A, RTL8B, RUFY4, RWDD2A, RXFP1, RXRB, RYR3, S100PBP, SALL4, SAMD12, SAP30L, SAPCD1, SARM1, SAXO4, SAXO6, SCAF11, SCAI, SCAMP1, SCAMP5, SCAPER, SCARA3, SCARF1, SCART1, SCD5, SCHIP1, SCN4A, SCN8A, SCN9A, SCNN1D, SCRN3, SDCCAG8, SDHC, SDK1, SDK2, SDR42E1, SEC23IP, SEL1L, SELENOP, SELP, SEMA4B, SEMA6C, SENP6, SENP7, SEPTIN5, SERINC3, SERINC5, SERPINE2, SESN3, SETD4, SETD5, SETD7, SETDB1, SETDB2, SETX, SFXN2, SGCB, SGCZ, SGIP1, SGK2, SH3BGRL2, SH3GL3, SH3YL1, SHISA4, SHPRH, SHROOM4, SHTN1, SIK2, SIK3, SIMC1, SIN3B, SIRAL2, SIRT5, SLAIN1, SLC12A6, SLC12A7, SLC15A2, SLC16A2, SLC16A7, SLC16A9, SLC18A2, SLC1A3, SLC22A15, SLC22A16, SLC22A5, SLC23A1, SLC23A2, SLC24A1, SLC25A20, SLC25A27, SLC25A30, SLC25A36, SLC25A4, SLC25A40, SLC25A42, SLC25A43, SLC25A45, SLC25A46, SLC26A2, SLC29A2, SLC29A3, SLC2A10, SLC2A11, SLC2A8, SLC30A4, SLC30A6, SLC33A1, SLC35A1, SLC35A3, SLC35A5, SLC35B3, SLC35B4, SLC35C1, SLC35E2B, SLC35F5, SLC36A4, SLC38A9, SLC40A1, SLC43A1, SLC44A1, SLC46A1, SLC4A2, SLC4A5, SLC4A8, SLC60A1, SLC71A2, SLC7A8, SLC7A9, SLC8B1, SLC9A7, SLCO5A1, SLF2, SLFN11, SLFN12, SLITRK5, SLTM, SLX4IP, SMAD4, SMARCA2, SMARCAD1, SMARCAL1, SMARCD3, SMC1B, SMC4, SMCO4, SMG1, SMIM10, SMIM10L2A, SMIM14, SMIM15, SMUG1, SMYD4, SNAPC1, SNAPC3, SNAPC4, SNED1, SNTB1, SNTB2, SNX1, SNX13, SNX15, SNX16, SNX25, SNX27, SNX7, SOCS7, SOS1, SOS2, SP140L, SPATA25, SPATA7, SPECC1, SPEF2, SPEG, SPESP1, SPG11, SPG7, SPIN1, SPIN3, SPINT1, SPIRE1, SPOP, SPPL2B, SPRING1, SPSB2, SPTLC3, SRGAP3, SRPK2, SS18L1, SSBP2, SSPN, ST3GAL3, ST6GAL1, ST6GAL2, ST7L, ST8SIA4, STAC, STAG1, STAM2, STAMBPL1, STARD9, STK11, STK3, STK33, STK38, STON2, STOX2, STPG1, STRIP1, STX17, STX1B, STX4, STX7, STXBP1, STXBP4, STYK1, SUFU, SUGT1, SULT1A1, SULT1C4, SUMF1, SUOX, SURF6, SV2B, SYCP2, SYCP3, SYDE1, SYDE2, SYN3, SYNE1, SYNJ1, SYNJ2BP, SYNRG, SYTL4, SZT2, TAB1, TADA2A, TAF1, TAF4, TAF6L, TAFA2, TAFA5, TANGO2, TANGO6, TAOK1, TAOK3, TARBP1, TAS2R13, TAS2R14, TAS2R20, TAS2R31, TAS2R4, TAS2R43, TAS2R5, TAS2R50, TASOR, TBC1D12, TBC1D17, TBC1D2, TBC1D24, TBC1D2B, TBC1D31, TBC1D4, TBC1D8, TBC1D8B, TBC1D9, TBCCD1, TBCEL, TBCK, TBL1X, TBL1XR1, TBX19, TBX6, TCAIM, TCAP, TCEANC, TCEANC2, TCF12, TCF4, TDRD3, TDRD9, TEC, TECPR2, TECTA, TEF, TEK, TEKTIP1, TESMIN, TESPA1, TET1, TEX2, TFB1M, TFCP2, TFEC, THADA, THAP10, THAP5, THAP6, THNSL1, THOC2, THRB, THSD7A, THTPA, TIA1, TIAL1, TIGD7, TJP2, TLCD5, TLN2, TLR3, TLR6, TMA16, TMEM106B, TMEM116, TMEM125, TMEM130, TMEM131, TMEM135, TMEM144, TMEM150C, TMEM154, TMEM168, TMEM17, TMEM177, TMEM18, TMEM181, TMEM182, TMEM229B, TMEM245, TMEM25, TMEM255B, TMEM260, TMEM272, TMEM41B, TMEM63A, TMEM65, TMEM67, TMEM68, TMEM87B, TMEM98, TMOD2, TMPRSS9, TMT1A, TMTC3, TMX3, TNFSF12, TNFSF4, TNKS, TNNT3, TNRC18, TNRC6A, TNRC6B, TNRC6C, TNS1, TNXB, TOGARAM1, TOLLIP, TOM1L1, TOM1L2, TPBG, TPCN2, TPD52, TPM2, TPRG1L, TRAF5, TRAK2, TRANK1, TRAPPC11, TRAPPC12, TRAPPC8, TRERF1, TRIM16, TRIM2, TRIM27, TRIM32, TRIM35, TRIM4, TRIM44, TRIM56, TRIM66, TRIM68, TRIM9, TRIP11, TRMT10B, TRMT11, TRMT13, TRMT1L, TRPM7, TRPV1, TSC1, TSEN2, TSNARE1, TSPAN32, TSPAN33, TSPAN6, TSPO, TSPYL5, TSTD3P, TTBK2, TTC12, TTC13, TTC17, TTC21B, TTC22, TTC23, TTC28, TTC34, TTLL11, TTLL5, TUB, TUBD1, TUBGCP4, TULP3, TUSC1, TUT7, TVP23A, TXK, TXLNG, TXNDC15, TXNRD2, TYSND1, UACA, UAP1L1, UBAC2, UBE2O, UBE3B, UBE3C, UBE3D, UBN2, UBQLN3, UBQLNL, UBR2, UBR3, UBR5, UCHL1, UFSP2, UHMK1, ULK2, ULK3, UMPS, UNC13B, UNC5CL, UNK, UNKL, UQCC1, URB1, URGCP, USHBP1, USO1, USP13, USP31, USP33, USP34, USP37, USP40, USP45, USP51, USP54, USP6, UTP14C, UTP20, UTP25, UTP6, UTRN, VAMP4, VANGL1, VANGL2, VAPB, VAV1, VILL, VIPAS39, VKORC1L1, VPS13A, VPS13B, VPS13C, VPS13D, VPS35L, VPS36, VPS41, VPS50, VPS53, VPS54, VPS72, VPS8, VSIG10, VWA2, VWDE, WASF3, WASHC4, WBP1L, WBP2NL, WDCP, WDFY3, WDR17, WDR19, WDR27, WDR3, WDR35, WDR36, WDR59, WDR5B, WDR6, WDR7, WDR72, WDR89, WIPF1, WRNIP1, WWC1, WWC2, XIRP2, XKR5, XKR6, XPC, XPO7, XYLT2, YBX3, YEATS2, YIPF4, YPEL1, ZBED8, ZBED8L, ZBTB14, ZBTB20, ZBTB25, ZBTB37, ZBTB38, ZBTB40, ZBTB41, ZBTB44, ZBTB47, ZC2HC1A, ZC2HC1C, ZC3H12B, ZC3H13, ZC3H14, ZC3H4, ZC3H6, ZC3HAV1L, ZC4H2, ZCCHC17, ZDBF2, ZDHHC1, ZDHHC13, ZDHHC14, ZDHHC15, ZDHHC21, ZFAND4, ZFHX2, ZFP14, ZFP2, ZFP28, ZFP3, ZFP36L2, ZFP41, ZFP62, ZFP64, ZFP90, ZFX, ZFYVE16, ZFYVE21, ZFYVE28, ZFYVE9, ZHX2, ZKSCAN1, ZKSCAN3, ZKSCAN4, ZKSCAN7, ZMAT1, ZMYM1, ZMYM2, ZMYM4, ZMYM6, ZMYND11, ZMYND8, ZNF112, ZNF117, ZNF132, ZNF133, ZNF135, ZNF138, ZNF146, ZNF148, ZNF154, ZNF157, ZNF169, ZNF175, ZNF181, ZNF184, ZNF189, ZNF2, ZNF202, ZNF205, ZNF208, ZNF214, ZNF221, ZNF224, ZNF225, ZNF226, ZNF227, ZNF229, ZNF232, ZNF233, ZNF234, ZNF239, ZNF248, ZNF25, ZNF250, ZNF253, ZNF260, ZNF264, ZNF28, ZNF280B, ZNF280D, ZNF284, ZNF285, ZNF287, ZNF30, ZNF300, ZNF302, ZNF311, ZNF320, ZNF324B, ZNF333, ZNF334, ZNF337, ZNF33A, ZNF33B, ZNF343, ZNF347, ZNF354A, ZNF354B, ZNF354C, ZNF37A, ZNF382, ZNF385C, ZNF385D, ZNF391, ZNF397, ZNF404, ZNF41, ZNF415, ZNF417, ZNF418, ZNF420, ZNF425, ZNF429, ZNF43, ZNF439, ZNF445, ZNF449, ZNF45, ZNF454, ZNF462, ZNF470, ZNF471, ZNF473, ZNF485, ZNF486, ZNF488, ZNF490, ZNF491, ZNF493, ZNF500, ZNF501, ZNF502, ZNF506, ZNF507, ZNF510, ZNF512, ZNF514, ZNF516, ZNF518A, ZNF521, ZNF525, ZNF526, ZNF528, ZNF544, ZNF546, ZNF550, ZNF554, ZNF557, ZNF558, ZNF559, ZNF563, ZNF568, ZNF573, ZNF577, ZNF578, ZNF583, ZNF585B, ZNF589, ZNF594, ZNF595, ZNF599, ZNF600, ZNF605, ZNF606, ZNF607, ZNF608, ZNF609, ZNF610, ZNF616, ZNF618, ZNF619, ZNF621, ZNF623, ZNF626, ZNF638, ZNF646, ZNF652, ZNF653, ZNF658, ZNF66, ZNF660, ZNF662, ZNF665, ZNF667, ZNF672, ZNF674, ZNF677, ZNF678, ZNF680, ZNF681, ZNF69, ZNF691, ZNF692, ZNF696, ZNF697, ZNF701, ZNF704, ZNF717, ZNF718, ZNF721, ZNF727, ZNF732, ZNF74, ZNF740, ZNF75A, ZNF75D, ZNF761, ZNF770, ZNF772, ZNF778, ZNF780A, ZNF780B, ZNF782, ZNF783, ZNF785, ZNF786, ZNF79, ZNF790, ZNF793, ZNF804A, ZNF808, ZNF81, ZNF813, ZNF814, ZNF816, ZNF83, ZNF835, ZNF836, ZNF837, ZNF84, ZNF841, ZNF843, ZNF852, ZNF853, ZNF862, ZNF875, ZNF879, ZNF880, ZNF883, ZNF891, ZNF98, ZNRF3, ZSCAN20, ZSCAN22, ZSCAN23, ZSCAN26, ZSCAN30, ZSWIM5, ZSWIM6, ZSWIM7, ZSWIM9, ZZEF1, ZZZ3
Column: elife-73040-supp3.xlsx-Under_expressed_genes-Gene_Name

Paper: PMC9119675 (part 2 of 2)
